Paper: PMC10557903
Source: Rummagene, which extracts columns of genes from supplementary tables. Genes are given as human symbols even where the study used another organism, and not in the table's order.

Column: CAM4-12-19320-s007.xlsx-Sheet1-gene_symbol
Caption: Univariate Cox analysis was used to identify 57 prognostic genes (FDR < 0.05) (Table **S3**)  Table S3  Click here for additional data file
Genes (57): ADAM12 AEBP1 CD24 CDH1 CDH11 CDH3 COL10A1 COL11A1 COL1A1 COL1A2 COL3A1 COL5A1 COL5A2 COL6A2 COL6A3 COMP COPZ2 CRB3 CTSK EPCAM EPYC F11R FAP FN1 GJB2 GJB3 GREM1 LGALS1 LOXL2 LRRC15 LUM MARVELD2 MMP11 MPZL2 NOX4 NTM OCLN OLFML2B PCOLCE PKP3 PLAU POSTN PRRX1 RCN3 SERPINF1 SFN SH3YL1 SHROOM3 SNAI2 SPOCK1 SUGCT SYTL1 THBS2 TIMP3 TMEM158 TSPAN1 VCAN

Column: CAM4-12-19320-s004.xlsx-geneset_99-gene_symbol
Caption: downstream analysis. Furthermore, 99 EMT‐related genes were downloaded from the MSigDB database (http://www.broad.mit.edu/gsea/msigdb/) (Table **S1**)  Table S1  Click here for additional data file
Genes (98): ACTA2 ADAM12 AEBP1 ASPN BGN C1QTNF3 CD24 CDC50B CDH1 CDH11 CDH3 CDH4 CLDN7 COL10A1 COL11A1 COL1A1 COL1A2 COL3A1 COL5A1 COL5A2 COL6A2 COL6A3 COMP COPZ2 CRB3 CRISPLD2 CTSK CXADR DCN DMKN DSC2 DSP EDNRA EPCAM EPPK1 EPYC F11R FAP FBN1 FN1 GJB2 GJB3 GLT8D2 GREM1 INHBA ITGBL1 LGALS1 LOX LOXL2 LRRC15 LUM MAL2 MARVELD2 MFAP5 MMP11 MMP2 MPZL2 MUC1 MXRA5 NID2 NOX4 NTM NUAK1 OCLN OLFML2B PATJ PCDH7 PCOLCE PDGFRB PKP3 PLAU PMEPA1 POSTN PPL PRRX1 RAB31 RCN3 SCEL SERPINF1 SFN SFRP4 SH3YL1 SHROOM3 SNAI2 SPARC SPOCK1 SUGCT SULF1 SYTL1 TACSTD2 THBS2 THY1 TIMP3 TMEM158 TNFAIP6 TSPAN1 TSPAN15 VCAN

Column: CAM4-12-19320.nxml--Genes
Caption: performed a multivariate Cox analysis on 57 prognostic‐related genes. Finally, seven prognostic‐related genes (NTM, SERPINF**1**)  Multivariate cox regression analysis for the seven transcription factors expression levels in in TCGA KIRC cohortOLFML2BCOL5A1SHROOM3SERPINF1NTMRCN3SYTL1
Genes (7): COL5A1 NTM OLFML2B RCN3 SERPINF1 SHROOM3 SYTL1
